Paper: PMC6643139 (part 3 of 3)
Source: Rummagene, which extracts columns of genes from supplementary tables. Genes are given as human symbols even where the study used another organism, and not in the table's order.

Column: ijbsv15p1404s2.xlsx-Table_S6-Unnamed_9
Caption: Supplementary table  Click here for additional data file
Genes (1949): AADAT, ABAT, ABCA13, ABCA8, ABHD17B, ABI1, ABL1, ABLIM1, ABR, ABRACL, ACAD9, ACAP2, ACBD4, ACER3, ACMSD, ACO1, ACOT12, ACSBG1, ACSF2, ACSM3, ACTN1, ACVR2A, ADAM11, ADAM12, ADAM22, ADAMTS14, ADAMTS5, ADAMTS6, ADAMTSL1, ADAP1, ADARB2, ADCY2, ADCY5, ADCY8, ADCY9, ADCYAP1, ADCYAP1R1, ADGRB1, ADGRD1, ADGRF5, ADGRG4, ADGRL2, ADIPOR2, ADK, ADPRHL1, ADRA1B, ADRA2A, ADRB1, AEBP2, AFAP1, AFF3, AFG2B, AGA, AGAP1, AGFG1, AGMO, AGO3, AGPS, AHR, AJAP1, AK8, AKAP11, AKAP13, AKAP6, AKNA, AKT3, ALDH18A1, ALDH4A1, ALG10, ALKAL1, ALKAL2, ALKBH3, ALKBH8, ALPI, ALPK1, ALS2, ALX4, AMBP, AMER3, AMIGO2, AMMECR1, AMN, AMN1, AMPH, ANGEL2, ANGPT2, ANK3, ANKRD1, ANKRD28, ANKS1B, ANO1, ANO10, ANO3, ANO6, ANXA1, ANXA10, ANXA11, ANXA13, AP1S3, AP2B1, AP3B1, AP5M1, APCDD1L, API5, APOB, APOOL, APP, APPBP2, APTX, AQP4, ARC, AREG, ARF4, ARFGAP3, ARFGEF1, ARFIP1, ARHGAP10, ARHGAP12, ARHGAP15, ARHGAP17, ARHGAP20, ARHGAP22, ARHGAP42, ARHGAP6, ARHGAP8, ARHGEF16, ARHGEF3, ARHGEF7, ARK2C, ARL4A, ARMC1, ARMC3, ARMC8, ARMC9, ARRDC3, ARX, ASAH2, ASCC2, ASCC3, ASH1L, ASIC4, ASMTL, ASPNAT, ASXL2, ATAD2B, ATG7, ATP10A, ATP10B, ATP13A5, ATP2A3, ATP2B2, ATP5MC3, ATP5PF, ATP6V1B2, ATP8A2, ATP9B, ATXN1, ATXN7L1, AUH, AUTS2, AVEN, AVPR1A, AXIN2, B3GALNT2, B3GALT2, B3GNT5, BABAM2, BANK1, BASP1, BBS10, BCAR3, BCAS3, BCL10, BCL11A, BCL11B, BCL2, BCL2L14, BCL7A, BCL9L, BCOR, BDH1, BEGAIN, BEND2, BET1, BFSP1, BICC1, BICD1, BIN3, BIRC5, BLK, BLOC1S5, BLOC1S6, BLTP1, BLVRA, BMP4, BMPR1A, BMPR1B, BMPR2, BMS1, BNIP2, BOC, BORCS5, BPNT2, BRD8, BRINP3, BRIP1, BRSK2, BTBD9, BTG1, BTN1A1, C1QTNF2, C3AR1, C5, C6, CA10, CA8, CACHD1, CACNA1B, CACNA1C, CACNA1I, CACNA2D1, CACNA2D2, CACNA2D3, CACNA2D4, CACNB2, CACNB4, CADPS2, CALCR, CALD1, CALN1, CAMK1D, CAMK2D, CAND1, CAPN1, CAPN3, CAPN6, CAPS2, CARMIL1, CASK, CASP14, CASP2, CASQ2, CASZ1, CAT, CAVIN4, CBLB, CBLN2, CC2D1B, CCDC102B, CCDC141, CCDC142, CCDC50, CCDC6, CCDC66, CCDC71L, CCDC81, CCDC82, CCDC88A, CCDC91, CCDC92, CCNA2, CCNB2, CCND1, CCNE1, CCNI, CCSER1, CD151, CD180, CD1C, CD34, CD44, CD69, CD83, CD8A, CDC16, CDC37L1, CDC40, CDC73, CDH11, CDH12, CDH13, CDH19, CDH23, CDH4, CDH6, CDH9, CDHR1, CDK14, CDK19, CDK5R1, CDK8, CDKN1B, CELF4, CELSR2, CEP112, CEP19, CFAP52, CFHR2, CHAC1, CHCHD1, CHD1, CHD6, CHD9, CHMP2B, CHMP3, CHMP4B, CHMP6, CHN1, CHODL, CHRM2, CHRM3, CHRND, CHST1, CHST8, CHSY1, CHSY3, CIB2, CINP, CKMT1A, CLASP2, CLCN4, CLDN34, CLIP1, CLIP2, CLIP4, CLSTN1, CLSTN2, CLTA, CLYBL, CMKLR1, CMPK2, CNGB3, CNOT2, CNOT7, CNR1, CNTFR, CNTN2, CNTN3, CNTN5, CNTNAP5, COA7, COBL, COG6, COL12A1, COL19A1, COL3A1, COL4A2, COL4A5, COL5A1, COL5A2, COL6A2, COL9A1, COLEC11, COMMD10, CORIN, CORO2A, COX10, COX16, COXFA4, CPE, CPLX4, CPNE2, CPO, CPQ, CPS1, CRACR2A, CRADD, CREM, CRIM1, CRLF1, CRTAP, CRYBG3, CSMD3, CSPG4, CSRNP1, CSRNP2, CSTB, CTBP2, CTDP1, CTIF, CTNNA2, CTNNAL1, CTNND2, CTPS1, CTSO, CTTNBP2, CTTNBP2NL, CUEDC2, CUL1, CWF19L2, CXCL12, CXCR5, CYB561, CYFIP1, CYP27C1, CYP3A4, CYRIA, CYRIB, DAB1, DAB2IP, DACH1, DACT1, DAP, DAZL, DCAF6, DCBLD2, DCDC2, DCLRE1B, DCT, DDAH1, DDRGK1, DDX10, DDX18, DDX43, DDX50, DDX60, DENND2B, DENND3, DENND4A, DENND5B, DERL1, DGKB, DGKH, DGKZ, DHRS4, DHRS9, DIAPH1, DICER1, DIO2, DIPK1C, DISC1, DLC1, DLG2, DLGAP1, DLGAP2, DLGAP4, DMBT1, DMRT1, DMRTA2, DMXL2, DNAH17, DNAH8, DNAJB12, DNAJB14, DNAJB5, DNAJC1, DNER, DNLZ, DOCK10, DOCK4, DOCK7, DOK7, DPF3, DPP10, DPT, DPY19L3, DRAM1, DSC2, DSE, DST, DTHD1, DTWD2, DTX1, DUSP22, DUSP28, DUSP6, DYNC1H1, DYNC1I1, DYNC2I1, DYNLRB2, DYNLT2, DYTN, E2F3, EBF1, ECI2, EDA, EDAR, EDARADD, EDIL3, EEF1AKMT1, EEF1E1, EEPD1, EFCAB11, EFCAB14, EFNA5, EFNB2, EGFL6, EGFR, EGLN3, EGR2, EHBP1, EIF2B2, EIF2B3, EIF3J, EIF4G2, ELAVL2, ELL2, EMC2, EMILIN2, EML4, EN1, EN2, ENG, ENTPD8, EPB41L3, EPB41L4A, EPB42, EPC1, EPHA3, EPHA4, EPHA6, EPHA7, EPHB2, EPS8, ERBB4, ERBIN, ERC1, ERGIC2, ERMARD, ESR1, ESR2, ESRP1, ESRP2, ESRRB, ETAA1, ETNPPL, ETS2, EVA1B, EVC2, EVL, EXD2, EXO1, EXOC2, EXOC4, EXOG, EYA1, EYA4, EZR, F13A1, F2RL1, F5, FADD, FADS2, FAM124B, FAM135B, FAM13A, FAM149B1, FAM168A, FAM171A1, FAM171B, FAM180A, FAM180B, FAM181B, FAM222A, FAM234B, FAM3C, FAM53A, FAM8A1, FARP1, FASN, FAT1, FAT3, FBRSL1, FBXL12, FBXL4, FBXL7, FBXO32, FBXO4, FBXW11, FER, FERD3L, FEZF1, FGD3, FGD4, FGD6, FGF10, FGF12, FGF13, FGF16, FGF18, FGF9, FGFR3, FGGY, FHIP1B, FHIP2A, FHIT, FHL1, FHL2, FIGNL2, FJX1, FLNB, FLRT2, FLRT3, FLT3, FLVCR2, FMR1, FN1, FNDC3B, FNDC4, FNDC5, FOXC2, FOXD2, FOXD3, FOXF1, FOXF2, FOXO6, FOXP1, FOXP2, FOXRED2, FRAS1, FREM2, FRK, FRMD6, FRMD7, FRMPD4, FRY, FRYL, FSBP, FSD1L, FSHB, FSIP1, FSTL4, FYCO1, FZD1, FZD7, FZD8, GAB1, GABRA2, GABRA4, GABRB3, GABRG2, GABRG3, GAD1, GADL1, GALC, GALK2, GALNT10, GALNT12, GALNT14, GALNT17, GALNT18, GALNT2, GALNT3, GALNTL6, GALT, GAP43, GAPVD1, GAREM1, GARNL3, GATA6, GATB, GBA3, GBE1, GBF1, GCC2, GCH1, GCHFR, GCLC, GCLM, GCM2, GCN1, GDF7, GDPGP1, GFOD2, GFPT1, GFPT2, GFRA4, GGA2, GGACT, GHRHR, GIMAP5, GJB5, GJD4, GLCCI1, GLCE, GLI2, GLIS1, GLMN, GMEB2, GNAI1, GNAL, GNAQ, GNG10, GNPDA2, GNPNAT1, GOLIM4, GORASP2, GPATCH2, GPATCH3, GPBP1, GPC1, GPC2, GPD1L, GPHN, GPR143, GPR146, GPR20, GPR83, GPX7, GRAMD2B, GRB14, GREM1, GRIA1, GRIA4, GRID1, GRIK1, GRIK3, GRIP1, GRM3, GRM5, GRM8, GRTP1, GRXCR1, GSC, GSDME, GSK3B, GTF2A1, GTF2I, H2BC17, HADH, HAPLN1, HAPLN3, HBP1, HDAC11, HDAC4, HDAC7, HDAC9, HDDC2, HEATR1, HEATR5A, HEBP1, HEBP2, HECW1, HECW2, HELLS, HEMK2, HERC1, HERC2, HES4, HEY1, HFM1, HHIP, HINT1, HIP1R, HIVEP3, HLA-DMA, HLCS, HLX, HMGA2, HMGCLL1, HMGXB4, HNF1B, HNF4G, HOXA1, HOXA13, HOXA2, HOXA3, HOXA7, HOXB13, HOXB3, HOXC13, HOXD1, HPS3, HS3ST5, HS6ST2, HSBP1, HSD11B1L, HSD17B3, HSD17B4, HSDL2, HSPA13, HSPB8, HSPD1, HTR1B, HTT, HYCC1, IBSP, IBTK, ICA1, ID2, ID4, IFNAR2, IFNGR1, IFT70A, IGF1, IGF2BP2, IGFBP3, IGSF3, IL12B, IL16, IL17B, IL17RA, IL17RD, IL17REL, IL6ST, ILKAP, IMMP2L, ING2, INO80C, INPP5A, INSC, INTS12, INTS5, INVS, IP6K1, IPO7, IQSEC3, IQUB, IRX3, ISL1, ISM1, ISOC1, ITGAV, ITPKA, ITPR1, ITPR2, ITSN1, JADE3, JMJD1C, KALRN, KANK4, KAT6B, KCNAB2, KCNC1, KCNC2, KCNE4, KCNG2, KCNH5, KCNH8, KCNIP4, KCNK2, KCNK4, KCNMA1, KCNMB4, KCNQ1, KCNQ2, KCNS2, KCNS3, KCNT1, KCNV1, KCTD1, KCTD18, KCTD8, KDM2B, KDM6A, KDR, KDSR, KHDRBS2, KHDRBS3, KIAA0408, KIAA1217, KIAA1328, KIF11, KIF1B, KIF23, KIF6, KIRREL3, KLF12, KLF4, KLHDC4, KLHL1, KLHL29, KLHL3, KLHL38, KLHL4, KLHL41, KMT2E, KMT5B, KPNA7, KRT5, KRT75, KRT8, KRT9, KYNU, L3MBTL2, L3MBTL3, LAMC1, LAMP1, LAMP5, LARGE1, LARP1B, LARP4B, LATS2, LDLRAD4, LGMN, LHFPL2, LHFPL4, LHX2, LHX4, LHX8, LIMCH1, LIN28B, LIN52, LLGL2, LMBR1, LMBRD1, LMO4, LMO7, LMOD1, LNX1, LONP1, LPAR6, LPIN1, LPIN2, LPL, LPP, LRBA, LRP2, LRP2BP, LRPAP1, LRRC1, LRRC17, LRRC2, LRRC20, LRRC30, LRRC34, LRRC4C, LRRC61, LRRC70, LRRN3, LRRTM2, LRRTM3, LRRTM4, LRTM2, LSAMP, LSM3, LSM8, LTB4R, LURAP1L, LVRN, LY75, LYG2, LYPD1, LYPLAL1, LYST, MAB21L1, MAB21L2, MACF1, MACROH2A1, MAD1L1, MADD, MAEA, MAF, MAFB, MAGI1, MAGI2, MAK, MAN1B1, MANBA, MANEA, MANEAL, MAP2, MAP3K15, MAP3K2, MAP3K4, MAP3K5, MAP3K8, MAP7, MAPK10, MAPK8, MAPK8IP1, MAPK9, MAPKAP1, MAPKBP1, MARVELD3, MAST2, MAST3, MATCAP2, MATN1, MATN2, MATN3, MBNL2, MBNL3, MBP, MBTPS2, MC2R, MCFD2, MCM9, MCPH1, MCRS1, MCUB, MDFI, MDFIC, MDH1, MED13L, MED27, MEF2C, MEGF10, MEGF6, MEIS1, MELK, MELTF, MEOX2, METAP2, METTL22, METTL4, MFRP, MFSD1, MGA, MGLL, MGMT, MGST2, MICAL2, MID1, MIPEP, MIPOL1, MKI67, MLH3, MLLT10, MLLT3, MMD, MMP13, MMP16, MMP9, MMRN1, MN1, MNAT1, MOCOS, MOSPD2, MPLKIP, MPP2, MPPED1, MRAP2, MRE11, MRGBP, MROH2A, MROH2B, MRPL22, MRPL23, MRPL32, MRPL44, MRPS30, MSANTD1, MSC, MSH6, MSI2, MSL3, MSRA, MSRB3, MTCL1, MTMR2, MTPAP, MTR, MTRF1L, MTRR, MTX2, MXD4, MYBPC1, MYBPC3, MYC, MYCBP2, MYCBPAP, MYCN, MYH10, MYH13, MYL3, MYLK, MYO15A, MYO16, MYO1C, MYO3A, MYO5C, MYO7A, MYO9A, MYOM2, MYRIP, NANP, NAT8, NAV3, NBAS, NBEA, NCAM1, NCDN, NCK2, NCKAP5, NCOA1, NCOA2, NDST3, NDST4, NDUFA12, NDUFAF1, NDUFV2, NEBL, NEDD1, NEDD4L, NEMF, NENF, NEO1, NEURL1, NEURL1B, NEUROD4, NEUROD6, NFIC, NGFR, NHS, NHSL1, NIBAN2, NID1, NINJ2, NIPAL2, NKAIN3, NKX1-1, NKX2-2, NKX2-3, NKX2-5, NKX6-1, NKX6-2, NMB, NNT, NOD1, NOG, NOS1, NOX5, NPAS2, NPAS3, NPC1, NPM1, NPR3, NPY, NR1H3, NR2E3, NR3C1, NR5A2, NR6A1, NRARP, NRBP2, NRCAM, NREP, NRG1, NRSN1, NRXN1, NRXN3, NSD2, NSMAF, NSUN2, NT5DC2, NTF3, NTM, NTN1, NTN4, NTRK2, NUAK1, NUAK2, NUCB2, NUDT12, NUDT14, NUDT16L1, NUDT7, NUFIP2, NUMA1, NUMB, NUP50, NUP54, NUP88, NUP93, NYAP2, OCA2, ODAD2, OGDHL, OLFM1, OLIG3, ONECUT1, OPA1, OPCML, OR4S2, ORAI1, ORC4, OSBPL10, OSR1, OSTM1, OSTN, OTOG, OTOR, OTUD4, OTUD7A, OTX1, OTX2, OXR1, OXTR, P2RY1, P4HA2, PABPN1, PACC1, PAG1, PAK1, PALM2AKAP2, PANK3, PANX1, PAPPA, PARD3, PARD6G, PARP8, PAWR, PAX1, PAX2, PAX5, PAX6, PAX9, PBLD, PBX1, PCBP2, PCCA, PCDH10, PCDH15, PCDH20, PCDH7, PCDH9, PCDHA12, PCDHA7, PCGF3, PCID2, PCMTD1, PCNX2, PDCL2, PDE10A, PDE11A, PDE1A, PDE3A, PDE4D, PDE6C, PDGFD, PDHX, PDS5A, PDSS1, PDXK, PDZD2, PEAK1, PEX6, PFDN4, PFKP, PGAP6, PGD, PGM1, PHF2, PHKA2, PHKB, PHLDA1, PHLDA2, PHLPP1, PHOX2B, PI15, PID1, PIEZO2, PIGC, PIH1D2, PIK3C2G, PIK3CA, PIK3R1, PITRM1, PITX2, PITX3, PIWIL1, PJA2, PKIA, PKP2, PLA2G4A, PLA2G4B, PLAC9, PLCB1, PLCB4, PLCD1, PLCL2, PLCXD3, PLCZ1, PLD1, PLEKHA7, PLEKHD1, PLEKHG3, PLEKHM1, PLEKHN1, PLPPR1, PLXDC2, PLXNA1, PLXNA2, PLXNC1, PM20D1, PMEPA1, PMM1, PMS1, POFUT3, POLQ, POLR2I, POLR3F, PON2, POPDC1, POPDC3, POT1, POU1F1, POU3F2, POU4F1, POU4F2, PPA1, PPARGC1A, PPCDC, PPFIA2, PPID, PPM1K, PPP1CC, PPP1R12A, PPP1R27, PPP1R9A, PPP2CB, PPP2R5C, PPP2R5D, PPP2R5E, PPP4R3A, PRCP, PRDM2, PRDM5, PRDX4, PREP, PREX2, PRF1, PRICKLE1, PRIM2, PRL, PROS1, PROSER2, PRPS2, PRRC1, PRSS55, PSD2, PSD3, PSKH1, PSMB7, PSMD1, PSMG1, PSMG4, PTBP3, PTCHD1, PTER, PTGER2, PTGFRN, PTGR3, PTK2, PTPN14, PTPN2, PTPN5, PTPRA, PTPRB, PTPRD, PTPRF, PTPRG, PTPRJ, PTPRM, PTPRN2, PTPRS, PTPRT, PTRH2, PUF60, PUM1, PURA, PUS7L, PWWP2A, PXDN, PXYLP1, QRFP, QRFPR, RAB11FIP5, RAB12, RAB24, RAB25, RAB31, RAB3C, RAB4A, RACGAP1, RAD51B, RAD51C, RAI2, RALBP1, RALY, RALYL, RAP1GAP2, RAP1GDS1, RAP2B, RAPGEF1, RAPGEF2, RAPGEF5, RARB, RASA1, RASA2, RASA3, RASAL2, RASGEF1A, RASGRF2, RASGRP1, RASGRP3, RASL10A, RASL11A, RASSF7, RASSF9, RAX2, RBFOX1, RBMS1, RBMS3, RBPJ, RDH10, RECQL5, RERE, RERGL, RET, RFC1, RFX2, RFX7, RGN, RGPD1, RGS10, RGS17, RGS7, RHBDF1, RHBDL3, RHNO1, RHOBTB1, RHPN1, RIBC2, RIC1, RIMS1, RIMS2, RIOK1, RIOK2, RIPK2, RIPOR3, RIT2, RLN1, RNF123, RNF130, RNF141, RNF145, RNF152, RNF17, RNF212, RNF217, RNF220, RNF24, RNF38, RNPEP, RO60, ROCK1, ROGDI, ROM1, RORA, RPAP3, RPGR, RPL8, RPLP1, RPRD1A, RPS11, RPS13, RPS21, RPS27, RPS3A, RPS6KA3, RRM2B, RRP1B, RS1, RSU1, RTKN2, RUNX1T1, RWDD4, RXFP2, RXRG, RYR3, SACS, SALL3, SAMD11, SASH1, SATB1, SATB2, SAV1, SAXO1, SAXO2, SBF2, SBK1, SCARA5, SCGN, SCHIP1, SCML4, SCN3B, SCN4A, SCNN1B, SCP2, SCRN3, SDC1, SDCCAG8, SDK1, SDR42E1, SEC14L5, SEC22A, SEC22C, SEC23A, SEC24C, SEC61G, SECISBP2L, SEMA3A, SEMA3C, SEMA3D, SEMA4D, SEMA4G, SEMA5B, SENP5, SERGEF, SERINC2, SERPINA1, SESN2, SESN3, SETBP1, SETX, SEZ6L, SF3B4, SFR1, SGCG, SGK3, SGMS1, SGO1, SGPP1, SGSM3, SH2B3, SH2D4B, SH3D19, SH3GL3, SH3KBP1, SH3PXD2A, SH3RF1, SH3RF3, SH3TC2, SHANK2, SHB, SHCBP1, SHISA2, SHISA3, SHISA6, SHISAL1, SHOC2, SHQ1, SHROOM1, SHROOM2, SIPA1L1, SKAP2, SKI, SKOR2, SLA2, SLAIN1, SLC11A1, SLC12A8, SLC15A5, SLC16A10, SLC16A14, SLC16A6, SLC16A7, SLC17A6, SLC19A1, SLC19A2, SLC1A3, SLC22A16, SLC24A2, SLC25A21, SLC25A25, SLC29A4, SLC2A1, SLC2A10, SLC2A12, SLC2A13, SLC35B3, SLC35F1, SLC35F6, SLC38A1, SLC38A2, SLC38A8, SLC39A10, SLC39A11, SLC39A14, SLC45A4, SLC4A11, SLC5A1, SLC5A9, SLC60A2, SLC6A11, SLC6A20, SLC6A9, SLC75A1, SLC8A1, SLCO1C1, SLCO2A1, SLCO4C1, SLCO5A1, SLIT1, SLIT3, SLITRK1, SLITRK4, SLITRK5, SLITRK6, SLX4IP, SMAD2, SMAD3, SMAD7, SMARCA2, SMARCD3, SMIM12, SMIM15, SMOC2, SMPD3, SMUG1, SMURF2, SMYD2, SNAP23, SNAP25, SNRK, SNX25, SOAT1, SOCS5, SORCS2, SORCS3, SORD, SOWAHC, SOX1, SOX11, SOX17, SOX18, SOX2, SOX21, SOX4, SPATA18, SPATA20, SPNS3, SPOCK3, SPON1, SPOPL, SPRED1, SPRED2, SPRY1, SPRY2, SPSB4, SPTLC1, SPTLC3, SPTSSA, SQLE, SRBD1, SREK1, SRFBP1, SRGAP1, SRGAP3, SRI, SRP72, SRPX, SRSF11, SS18, SSBP3, SSPN, SSR3, ST3GAL1, ST3GAL3, ST6GAL2, ST8SIA1, ST8SIA2, ST8SIA4, STC2, STEAP4, STIM2, STK24, STK26, STK3, STK32A, STK38L, STK4, STN1, STRAP, STX17, STX18, STX19, STXBP5, STXBP6, SULT1C3, SUPT20H, SUPT4H1, SUSD3, SUSD4, SV2B, SV2C, SVEP1, SVIL, SYBU, SYCN, SYDE2, SYNCRIP, SYNDIG1L, SYNE1, SYNJ2, SYT14, SYT4, SYT7, TAB3, TACC3, TADA1, TADA2A, TAF3, TAFA5, TAPT1, TASP1, TATDN1, TBC1D1, TBC1D22A, TBC1D2B, TBC1D32, TBC1D4, TBC1D7, TBCA, TBCC, TBCD, TBK1, TBKBP1, TBL1X, TBX1, TBX15, TBX3, TBXA2R, TCEANC2, TCERG1, TCF12, TCF20, TCF21, TCF24, TCF7, TCF7L2, TCHH, TDP2, TDRD7, TECPR2, TECRL, TENM1, TENM2, TENT5A, TENT5B, TET2, TFAP2D, TFF2, TGFB2, TGFB3, THOC2, THSD7A, TIAM2, TIMCC, TIMP3, TJP1, TLCD4, TLE4, TLR5, TLR7, TLX1, TLX3, TM2D1, TMCO1, TMEFF1, TMEFF2, TMEM108, TMEM123, TMEM131, TMEM179, TMEM181, TMEM255A, TMEM37, TMEM41B, TMEM47, TMEM53, TMEM65, TMEM67, TMEM81, TMIE, TMOD3, TMTC1, TMTC2, TMTC4, TMX4, TNFAIP2, TNFAIP3, TNFRSF11A, TNFSF11, TNNT3, TNRC6A, TNS3, TOLLIP, TOM1L2, TOP2B, TOX, TOX3, TP63, TPBG, TPM1, TPT1, TRA2A, TRABD2A, TRAPPC9, TRDMT1, TRHDE, TRIB2, TRIB3, TRIM13, TRIM29, TRIM32, TRIM59, TRIM66, TRIP12, TRIQK, TRMT10A, TRMT11, TRMT13, TRPA1, TRPC3, TRPM8, TRUB1, TSC2, TSC22D1, TSG101, TSHZ1, TSPAN3, TSPAN4, TSPAN8, TSPO, TTBK1, TTC29, TTC39C, TTC7A, TTK, TTLL12, TTR, TTYH3, TUB, TUSC2, TWIST1, TXLNG, TXNRD1, TYK2, TYRP1, TYW1, UBA7, UBAP1L, UBE2E2, UBE2K, UBE3A, UBP1, UBR1, UGT8, ULK2, UMPS, UNC5C, UPF3A, UPK3A, URI1, USP24, USP25, USP3, USP53, USP6NL, USP7, USP8, UST, UTP20, VAMP2, VANGL1, VAV3, VBP1, VDAC1, VDAC2, VDR, VEZF1, VGLL1, VGLL4, VILL, VIM, VIP, VIPR1, VMO1, VPS13B, VPS39, VSNL1, VSTM4, VWA2, VWA8, VWC2, WAPL, WASF1, WASF3, WDR1, WDR24, WDR26, WDR27, WDR37, WDR44, WDR64, WDR89, WDR91, WFDC1, WIF1, WIPI1, WNK2, WNT11, WNT2, WNT5A, WNT5B, WT1, WWOX, XCL1, XKR6, XXYLT1, XYLT2, YAP1, YLPM1, ZAR1, ZAR1L, ZBED1, ZBTB1, ZBTB14, ZBTB39, ZBTB5, ZC3H12A, ZC3H12D, ZCCHC8, ZDHHC17, ZDHHC21, ZDHHC22, ZDHHC23, ZEB2, ZFAND5, ZFAND6, ZFAT, ZFHX3, ZIC1, ZMIZ1, ZMPSTE24, ZMYND11, ZNF277, ZNF365, ZNF423, ZNF469, ZNF502, ZNF503, ZNF516, ZNF532, ZNF568, ZNF608, ZNF618, ZNF644, ZNF704, ZNF750, ZNF804A, ZNF804B, ZP2, ZPBP, ZRANB3, ZSWIM6
